Source: Rummagene, which extracts columns of genes from supplementary tables. Genes are given as human symbols even where the study used another organism, and not in the table's order.

Genes (7): ARC BDNF EGR1 HPRT1 NR4A3 PGK1 YWHAZ
Column: 41598_2024_64520_MOESM1_ESM.docx-0-Target_gene

Paper: PMC11178867
